Source: Rummagene, which extracts columns of genes from supplementary tables. Genes are given as human symbols even where the study used another organism, and not in the table's order.

Genes (16): CLDN1, EGR1, KLF6, CA2, TBCB, FXYD3, SAA1, MYL12B, CTHRC1, CEBPD, MYL12A, TNFAIP3, C12orf75, HNRNPH1, DUSP2, GPNMB
Column: mmc11.xlsx-meta2gene-metagene1

Genes (44): TMEM123, GCLC, LGALS1, GPX2, IFI27, CXCL14, DCUN1D5, CAV1, CHORDC1, FTL, TAF1D, PPP1R15A, AKR1C2, CXCL1, TNC, LDHB, GCLM, KRT17, PTHLH, DST, IGFBP7, AKR1C3, ODC1, TXNRD1, COA6, RPL22L1, TM4SF1, HSPH1, PHLDB2, CD44, LAMB3, GSTM3, SDCCAG8, AHR, NFKBIA, VIM, CTSC, FST, CXCL8, NQO1, AKR1C1, MYC, CDK5RAP2, UCHL1
Column: mmc11.xlsx-meta2gene-metagene2

Genes (167): DNAJB11, RNF114, AP2M1, BMP7, KRT19, SOX4, POLR2K, RPS4Y1, BTG3, NEDD8, PSIP1, SEC62, BEX2, CALML5, ANP32A, DNAJC19, CALU, C14orf119, BTF3L4, SRSF9, APEX1, ATP6V1G1, ATP1B3, NOL7, DEK, PAK2, SMIM13, SNRPF, BAMBI, CENPW, PABPN1, RFC4, ATRX, SLC44A1, SELENOT, GOLIM4, IGFBP2, TMEM238, SUPT16H, EIF4A2, TBX3, STXBP6, SOX2, MAGEF1, ACTL6A, SNRPB, TULP4, LBR, FAM43A, TUBA1A, CD81, ALDH1A1, C6orf15, TUBB4B, DIPK2A, BEX3, NCBP2, WEE1, PCSK1N, PDGFA, VEGFA, RNF168, PFDN4, POLR2H, RPL39L, PGM2L1, CITED4, TFPI, NONO, SOCS1, CDKAL1, MAGOH, PDIA6, MRPL52, ALYREF, GINM1, SCAND1, BARX1, CCNB1IP1, RBP4, EIF1AY, YWHAH, FGFR1, NTRK2, RANBP1, SKIL, ALCAM, ECT2, CDKN2A, CTNNAL1, SARAF, RCN2, SEC61B, PTGES3, DDX3Y, NASP, HSPD1, ATP6V0B, IGFBP5, VGLL4, HMGB3, CDKN1C, GSN, NEDD9, PDCD10, TMEM176B, SET, SLC25A36, NDUFS6, CCDC50, ARTN, SON, TFRC, DLX5, PSMB5, LSG1, TUBB2A, HEY1, SMS, TBL1XR1, TUBB, IVNS1ABP, PGRMC1, SAT1, PSMD2, RBP1, TUBB2B, RUNX1, ANP32B, CKB, NRP2, FCGRT, PSMB1, MRPL33, HSPE1, RHEB, MDK, CHMP4A, STMN1, EPCAM, RASD1, NCBP2AS2, APLP2, TCF4, RPN2, ENY2, ACAP2, TMPO, MRPL47, MARCKS, EFNB2, KRT18, UBE2S, CAVIN2, TRA2B, DAD1, PRKDC, FOXE1, CXCR4, UBXN7, PSMD11, SNRPG, ACIN1, EIF1B, MLEC, KRT8, DNAJA1
Column: mmc11.xlsx-meta2gene-metagene3

Genes (22): TMSB10, CD55, HLA-C, FTH1, GLUL, EFHD2, SERP1, SSR3, IGFBP3, TNFAIP2, FAM3C, S100A7, NCOA7, CLDN4, RDH10, ATP1B1, TYMP, GPRC5A, DNAJB1, CD46, NAMPT, CD164
Column: mmc11.xlsx-meta2gene-metagene4

Paper: PMC8253912
